Source: Rummagene, which extracts columns of genes from supplementary tables. Genes are given as human symbols even where the study used another organism, and not in the table's order.

Genes (68): ADAMTS1 AGT ASB15 ATF3 BCL3 BCL6 BIRC3 BMP7 BMPR1B BTLA CARD16 CASP4 CCR6 CD160 CD28 CD8B CFLAR COL1A1 CXCL2 CXCL8 FCRL2 GBP2 GEMIN7 HFE ICAM1 IFNAR2 IKBKB IKZF2 IL12RB2 IL17RA IL23R IL33R IL4R IL6 IL7R IRF1 ISG20 JAK1 KIR3DL1 KLF2 KLHL13 LDLR LRP2 MEGF11 MEOX1 MPIG6B MT1A MT2A NFKB2 NFKBIA NFKBIZ NOD1 NOX4 NR4A1 PALMD PAX5 POU2AF1 RAPGEF5 S100B SLAMF6 SOCS3 SOD2 TANK THBS1 TM4SF18 TNFAIP3 TNFRSF17 TNFSF4
Column: jciinsight-7-157608-s009.xlsx-Sheet1-Unnamed_0
Caption: Supplemental table 2

Paper: PMC9228710
